Source: Rummagene, which extracts columns of genes from supplementary tables. Genes are given as human symbols even where the study used another organism, and not in the table's order.

Genes (9): ATXN3 TBP ATXN1 ATXN7 ATXN10 PPP2R2B CACNA1A ATN1 TWNK
Column: fnagi-14-841711.nxml--Unnamed_0
Caption: revealing damage to the cerebellum and/or its neuronal connections, sometimes to the cerebral cortex (**Table 1**)  The pathogenic mutation, impaired cognitive domains, and atrophy patterns of SCAs with cognitive dysfunctionMutation in coding exonsSCA1SCA2SCA3SCA6SCA7SCA17DRPLAMutation in non-coding areaSCA8SCA10SCA12

Paper: PMC9036481
